Source: Rummagene, which extracts columns of genes from supplementary tables. Genes are given as human symbols even where the study used another organism, and not in the table's order.

Genes (24): ACAA2 ACADL ACLY ACSS1 ACSS2 ACSS3 ANXA2 CPT1A CPT2 DBT EHHADH FASN GAPDH HADHA LATS1 LATS2 LIPE MOB1A MOB1B MST1 PNPLA2 SAV1 STK3 YAP1
Column: CAC2-43-480-s001.docx-0-Gene
Caption: s at 95°C, 30 s at 60°C. Primer sequences are provided in Supplementary Table **S1**  SUPPORTING INFORMATION  Click here for additional data file

Genes (29): ANXA2 ATP5F1C CCT5 CCT6A DARS1 DBT DHX9 DIRAS2 EPRS1 H1-3 H3-3A HNRNPH1 HNRNPK KRT6C KRT78 NONO PCBP2 PCMT1 PHB1 PHB2 PRDX1 RACK1 RPL15 RPL17 RPS3 SLC25A5 TCP1 TUBA1C XPO1
Column: CAC2-43-480-s001.docx-4-Gene
Caption: s at 95°C, 30 s at 60°C. Primer sequences are provided in Supplementary Table **S1**  SUPPORTING INFORMATION  Click here for additional data file

Paper: PMC10091108
